Paper: PMC12634354
Source: Rummagene, which extracts columns of genes from supplementary tables. Genes are given as human symbols even where the study used another organism, and not in the table's order.

Column: DataSheet1.docx-1-Gene_Name
Genes (5): CXCL1, CXCL2, CXCL8, GAPDH, TNFAIP3
